Paper: PMC11270844
Gene lists read by software from the paper's tables and supplementary files (Rummagene). Names were converted to human gene symbols, whatever the organism studied; row order is not kept.

Column: 12885_2024_Article_12614.nxml-Table_1-Gene_symbol
Genes (22): USP25 USP2 USP39 USP15 USP24 USP3 USP43 USP22 USP7 USP47 USP1 USP14 USP37 USP42 USP6 USP18 USP10 USP20 USP48 USP30 USP33 USP44

Column: 12885_2024_Article_12614.nxml-Table_1-Target
Genes (17): FUS TP53 CHEK1 PML MCL1 FLT3 SKP2 SRSF6 SPI1 ID1 LCK GLS YBX1 PTEN PLK2 RNF6 NOTCH1
